Source: Rummagene, which extracts columns of genes from supplementary tables. Genes are given as human symbols even where the study used another organism, and not in the table's order.

Genes (5): PLCB4, BDNF, APP, ADORA3, PNOC
Column: supp_msu329_Foley_Supplemental_Nov21.docx-5-Unnamed_4
Caption: Supplementary Data

Paper: PMC4769323
